Paper: PMC2798955
Source: Rummagene, which extracts columns of genes from supplementary tables. Genes are given as human symbols even where the study used another organism, and not in the table's order.

Column: pone.0008549.s007.xls-Table_S6-a-Unnamed_1
Caption: in the whole organism is tracked. We analysed the behaviour in the tko25t model (**Table S6-a**)  Changes in expression in tko25t of homologues of genes modulated in other oxidative phosphorylation disease models.(0.14 MB XLS)  Click here for additional data file
Genes (199): ABCB8, ABCB9, ABLIM1, ACSL1, ADARB1, ADRA1A, AGGF1, AKAP12, AKAP17A, ALDOC, ALOX15, AMT, APC, ARHGEF10, ARNT2, ATF3, ATG12, ATP5F1B, ATP6V1B2, ATP6V1C1, ATP6V1H, ATXN2, BCAS1, BCL11A, BICD1, BMP2, BMP6, CABIN1, CALD1, CASK, CBS, CCN2, CCNF, CD40, CD59, CDX1, CEACAM7, CHRNA7, CITED2, CNGB1, COL13A1, COL1A1, COL5A2, CPEB3, CPT1B, CRIM1, CRYAA, CYP2F1, DAP3, DDR2, DDX11, DEFA5, DHFR, DHX57, DLST, DNM1, DOCK3, DST, ECM1, EGR1, EMC2, EMILIN1, EN2, ERCC2, F2RL1, FAM171A1, FEV, FGFR2, FOXJ2, GAD2, GADD45B, GM2A, GPC1, GPR161, GUCY1A2, H4C11, HBS1L, HOXB13, HSF2, HSPA2, HSPA4, ICOS, IFIT1, IFIT2, IFNA5, IGF2, INPP4A, INPP5F, ITGB1BP1, KCTD7, KLK3, KRABD4, KRT31, LRCH1, LSS, MADD, MAP2K2, MAPK1, MAPK8IP3, MARCO, MED12, MGLL, MID1, MMP16, MMP23B, MRE11, MYOG, NARS1, NME3, NMT2, NOAZFP, NPY5R, NR1D2, NR2C2, NUP42, ODC1, OLFM1, OR2F1, OSMR, PAWR, PCDH9, PDE3B, PDLIM5, PDPN, PFKFB3, PGM3, PHLDB1, PLAUR, PLIN3, PMVK, POLE2, POM121, POU2F1, PPP2R3A, PRL, PSD, PTHLH, PTPRU, RAB11FIP5, RAD17, RAD50, RBBP5, RBMS2, RDX, RFC4, RFTN1, RGS11, RGS13, RND2, RPS6KA2, RUNX1T1, SALL1, SAMD4A, SEC63, SERPINA3, SERPINE1, SH3YL1, SIKE1, SIM2, SMARCD1, SMTN, SNTB1, SNX1, SP100, SPI1, SPIB, SPP1, SSX2, STX16, STX6, TCEAL4, TERF1, TERF2, TF, THBS2, TNIP1, TOB2, TOX4, TRAK1, TRIB2, UBE2C, UBE2D2, UGCG, UMOD, USF2, USH2A, USP11, VAMP8, WDR73, WWC1, YTHDF3, YY1, ZBTB20, ZDHHC18, ZKSCAN1, ZKSCAN5, ZNF22, ZNF239, ZNF623

Column: pone.0008549.s007.xls-Table_S6-b-Unnamed_2
Genes (61): AASS, ACO2, ADM, ATG12, ATM, ATP5MC2, ATP5MF, ATP5PD, ATP6V0E2, CAND2, DICER1, DLD, DNAJC3, DNAJC4, GATM, GCAT, GLS, GOLGA8A, HSPA4, IARS2, IDH3G, LOX, METAP2, MRPL28, MRPS18B, MYC, NDUFA5, NDUFA6, NDUFAF1, NDUFB3, NDUFS3, NDUFV2, PRKAA1, PSMB2, PSMB4, PSMB6, PSME3, PSMF1, RFTN1, SDHB, SDHC, SMG1, SOD2, STC2, STX16, SURF1, SURF2, TGOLN2, UBE2E1, UBE2E3, UBE2I, UBE2L6, UBE3B, UBR2, UGCG, USP15, USP22, USP33, USP7, VAPB, VPS13A
